Paper: PMC6499638
Gene lists read by software from the paper's tables and supplementary files (Rummagene). Names were converted to human gene symbols, whatever the organism studied; row order is not kept.

Column: v1.xml-Table_2-Unnamed_0
Genes (6): ADSL ATIC GART PAICS PFAS PPAT
